Gene lists read by software from the paper's tables and supplementary files (Rummagene). Names were converted to human gene symbols, whatever the organism studied; row order is not kept.

Genes (10): SLC10A3 KLK6 GAL3ST4 PPFIBP2 TRAF5 PTK7 PUF60 SART3 LIMCH1 PACSIN2
Column: 41598_2023_Article_48198.nxml--A
Caption: When DARPP-**3**  (A) lists differentially expressed transcripts common to multiple analysis groups, where PKAi is PKA inhibition. (B) lists genes common to both RNA-Seq of DARPP-32 knockdown cells and ANN of PPP1R1B probesCommon to DARPP-32 knockdown and DARPP-32 knockdown + E2PUF60SART3Common to DARPP-32 knockdown and DARPP-32 Knockdown + PKAiFIGNL1TBK1TSEN34UBE3AZCCHC7Common to DARPP-32 knockdown treated with E2 or PKAiBCLAF1CASTCELF1CTNBB1KIAA1217SMARCE1Common to DARPP-32 knockdown, and DARPP-32 knockdown treated with E2 or PKAiRBM39SLC10A3BCommon to RNA-Seq and ANN probe 2TRAF5KLK6GAL3ST4Common to RNA-Seq and probe 3LIMCH1Common to RNA-Seq and ANN probe 2 and 3PTK7PPFIBP2PACSIN2

Paper: PMC10689788
